Paper: PMC3443292
Source: Rummagene, which extracts columns of genes from supplementary tables. Genes are given as human symbols even where the study used another organism, and not in the table's order.

Column: v1.xml-Table_1-Gene
Genes (9): GATA4, NR0B1, ZFPM2, SRY, ATF3, WNT4, FGF8, SOX9, SHH
